Paper: PMC4657342
Gene lists read by software from the paper's tables and supplementary files (Rummagene). Names were converted to human gene symbols, whatever the organism studied; row order is not kept.

Column: 12864_2015_2131_MOESM1_ESM.docx-3-Gene
Genes (17): AQP3, DCT, DGAT1, DGAT2, EDA, EDAR, EDARADD, ELOVL4, FLG, KLF4, MC5R, OCA2, PKP1, POF1B, SCD, SPINK5, TYRP1
